Gene lists read by software from the paper's tables and supplementary files (Rummagene). Names were converted to human gene symbols, whatever the organism studied; row order is not kept.

Genes (18): ANKH, APP, ARID1A, CCN1, CD109, CDH2, CLTC, GLI2, GPR161, ITM2B, KIF7, NID2, PGM2L1, SHB, SMIM20, TCAF1, TWIST1, ZBTB20
Column: ppat.1006954.s001.xlsx-Table_C-Table_C_Genes_for_which_read-through_in_cytoplasmic_and_nucleoplasmic_RNA_was_5_but_25_in_chromatin-associated_RNA; ppat.1006954.s001.xlsx-Table_C-Unnamed_1
Caption: in both HSV-1 infection and salt and heat stress (3,682 genes, Table A in **S1 File**)  Supplementary tables.Table A provides read-through values obtained from 4sU-seq data for HSV-1 infection, salt and heat stress. Table B provides read-through values for total, cytoplasmic, nucleoplasmic and chromatin-associated RNA at 8h p.i. HSV-1 infection. Table C lists genes for which read-through transcripts at 8h p.i. HSV-1 infection appear to remain at the chromatin, i.e. genes with ≤5% read-through in nucleoplasmic and cytoplasmic RNA, but ≥25% in chromatin-associated RNA. Table D lists all qRT-PCR primers used in this study.(XLSX)  Click here for additional data file

Paper: PMC5886697
